Paper: PMC9307320 (part 23 of 25)
Source: Rummagene, which extracts columns of genes from supplementary tables. Genes are given as human symbols even where the study used another organism, and not in the table's order.

Column: si_table_5_ddac043.xlsx-SMC-gene
Caption: AMD (n = 9) and control (n = 10) donors across each cell population (**Supplementary Material, Table S5**)  Click here for additional data file
Genes (1431): A2M, ACADVL, ACSL3, ACTA2, ACTB, ACTG1, ACTG2, ACTN1, ACTN4, ACTR2, ACTR3, ADAMTS1, ADAMTS4, ADCY3, ADD1, ADH5, ADIRF, AEBP1, AFF4, AGT, AHCYL1, AHI1, AHNAK, AHSA1, AK3, AKAP12, AKAP13, AKAP9, ALDH2, ALKAL2, AMD1, ANAPC11, ANAPC16, ANGPTL4, ANKRD11, ANKRD12, ANP32B, ANP32E, ANXA1, ANXA2, ANXA5, ANXA6, ANXA7, AOC3, AP2M1, APLP2, APOE, APOLD1, APP, ARF1, ARF4, ARGLU1, ARHGAP10, ARHGAP42, ARHGAP5, ARHGDIA, ARHGDIB, ARHGEF12, ARHGEF17, ARID4B, ARID5A, ARID5B, ARIH1, ARL2, ARL3, ARL6IP1, ARL6IP4, ARL6IP5, ARLN, ARMCX3, ARPC1A, ARPC2, ARPC3, ARPC5, ARPP19, ASAH1, ASH1L, ATF3, ATF4, ATN1, ATP1A1, ATP1A2, ATP1B1, ATP1B3, ATP2A2, ATP2B4, ATP5F1A, ATP5F1B, ATP5F1C, ATP5F1D, ATP5F1E, ATP5IF1, ATP5MC1, ATP5MC2, ATP5MC3, ATP5ME, ATP5MF, ATP5MG, ATP5MJ, ATP5MK, ATP5PB, ATP5PD, ATP5PF, ATP5PO, ATP6AP2, ATP6V0B, ATP6V0E1, ATP6V1E1, ATP6V1F, ATP6V1G1, ATRAID, ATRX, AURKAIP1, AXL, B2M, BAG1, BAG3, BAMBI, BANF1, BBX, BCAM, BCAS2, BCL3, BCLAF1, BDP1, BEX3, BEX4, BGN, BHLHE40, BLOC1S1, BOD1L1, BPTF, BRD2, BRD4, BRI3, BRK1, BSG, BTF3, BTG1, BTG2, BTG3, BUD31, BZW1, C11orf58, C11orf96, C12orf57, C19orf53, C1QTNF1, C1R, C1orf54, C2CD2, C5orf24, CALCOCO2, CALD1, CALM1, CALM2, CALM3, CALR, CALU, CAMK2N1, CAMLG, CAMTA1, CANX, CAP1, CAPNS1, CAPZA2, CAPZB, CASQ2, CAST, CAV1, CAV2, CAVIN1, CAVIN3, CBX3, CBX5, CBX6, CCDC102B, CCDC107, CCDC85B, CCL19, CCL2, CCN1, CCN2, CCND1, CCND2, CCNI, CCNL1, CCT3, CCT4, CCT6A, CCT7, CCT8, CD151, CD164, CD46, CD59, CD63, CD81, CD9, CD99, CDC37, CDC42, CDC42EP4, CDC50A, CDH6, CDKN1A, CDKN1B, CDKN1C, CDV3, CEBPB, CEBPD, CEBPZ, CFAP36, CFAP97, CFDP1, CFL1, CFL2, CFLAR, CHCHD10, CHCHD2, CHD1, CHD4, CHD9, CHMP1B, CHMP2A, CHMP3, CHMP4B, CHMP5, CHORDC1, CHSY1, CHURC1, CIAO2B, CIRBP, CITED2, CKB, CLIC1, CLIC4, CLIP1, CLK1, CLTA, CLTB, CLTC, CLU, CNBP, CNN1, CNN3, COBLL1, COL14A1, COL18A1, COL1A2, COL4A1, COL4A2, COL6A1, COL6A2, COL8A1, COMMD6, COMT, COPE, COPS6, COPS9, COQ10B, COX14, COX17, COX20, COX4I1, COX4I2, COX5B, COX6A1, COX6B1, COX6C, COX7A1, COX7A2, COX7A2L, COX7B, COX7C, COX8A, COXFA4, COXFA4L2, CPE, CPEB4, CPM, CRABP1, CREBRF, CREM, CRIM1, CRIP1, CRIP2, CRISPLD2, CRTAP, CRYAB, CSDE1, CSNK1A1, CSNK2B, CSRNP1, CSRP1, CSRP2, CST3, CSTB, CTNNA1, CTNNB1, CTSB, CTSD, CTSL, CUTA, CUX1, CX3CL1, CYB5R3, CYC1, CYCS, CYSTM1, DACT3, DAD1, DAZAP2, DBI, DCTN2, DCTN3, DDAH2, DDIT3, DDIT4, DDR2, DDT, DDX17, DDX18, DDX21, DDX24, DDX3X, DDX46, DDX5, DDX6, DEGS1, DEK, DEPP1, DES, DHX36, DLC1, DMD, DNAJA1, DNAJB1, DNAJB4, DNAJB6, DNAJB9, DNAJC3, DNAJC8, DRAP1, DST, DSTN, DUSP1, DUT, DYNC1H1, DYNC1I2, DYNC1LI2, DYNLL1, DYNLRB1, DYNLT1, DYNLT3, EBF1, ECH1, ECRG4, EDF1, EDNRA, EEA1, EEF1A1, EEF1B2, EEF1D, EEF2, EFHD1, EGR1, EGR3, EHD2, EID1, EIF1, EIF1AX, EIF1B, EIF2S2, EIF3A, EIF3D, EIF3E, EIF3F, EIF3G, EIF3H, EIF3I, EIF3J, EIF3K, EIF3L, EIF3M, EIF4A2, EIF4A3, EIF4B, EIF4G2, EIF4H, EIF5, EIF5A, EIF5B, ELL2, ELOB, ELOC, EMD, EMP1, EMP2, ENO1, ENSA, ENY2, EPAS1, EPB41L2, EPC1, EPS8, ERH, ERRFI1, ESAM, ESD, ETF1, ETFB, ETS1, ETS2, FADS3, FAM107B, FAM133B, FAM13C, FAM204A, FAM53C, FAU, FBLIM1, FBXO32, FERMT2, FGFR1, FHL1, FILIP1, FILIP1L, FIS1, FKBP2, FKBP4, FKBP5, FKBP8, FLNA, FN1, FOS, FOSB, FOSL2, FOXC1, FOXP1, FRMD3, FRZB, FSTL1, FTH1, FTL, FUNDC2, FUS, FXR1, GABARAPL1, GABARAPL2, GADD45A, GADD45B, GADD45GIP1, GAPDH, GBP2, GCC2, GEM, GGNBP2, GGT5, GHITM, GINM1, GJA4, GLO1, GLRX, GLRX5, GLS, GLUL, GMDS, GNAI2, GNAS, GNB1, GNB2, GNG11, GNG5, GOLGA4, GOLGB1, GPBP1, GPRC5C, GPX3, GPX4, GSN, GSTM3, GSTO1, GSTP1, GTF2A2, GTF2B, GTF2I, GUCY1A1, GUCY1B1, GUK1, H1-10, H2AJ, H2AX, H2AZ1, H2AZ2, H3-3A, H3-3B, H4C3, HADHA, HADHB, HBB, HCFC1R1, HDLBP, HERPUD1, HES1, HES4, HEXIM1, HEY2, HIF1A, HIGD1A, HINT1, HIP1, HIPK1, HIPK2, HIPK3, HLA-A, HLA-B, HLA-C, HLA-E, HMGB1, HMGB2, HMGN2, HMGN3, HNRNPA0, HNRNPA1, HNRNPA2B1, HNRNPA3, HNRNPAB, HNRNPC, HNRNPD, HNRNPDL, HNRNPF, HNRNPH1, HNRNPH3, HNRNPK, HNRNPM, HNRNPR, HNRNPU, HOOK3, HP1BP3, HSP90AA1, HSP90AB1, HSP90B1, HSPA1A, HSPA1B, HSPA2, HSPA5, HSPA6, HSPA8, HSPA9, HSPB1, HSPB6, HSPB8, HSPD1, HSPE1, HSPH1, ID1, ID2, ID3, ID4, IDS, IER2, IER3, IER5, IER5L, IFI16, IFI6, IFITM1, IFITM2, IFITM3, IFRD1, IGFBP2, IGFBP4, IGFBP5, IGFBP6, IGFBP7, IK, IL33R, IL6ST, ILF3, ILK, INHBA, INTS6, IQGAP1, IRAG1, IRF1, IRF2BP2, ISCU, ISG15, ISYNA1, ITGA1, ITGA7, ITGA8, ITGB1, ITGB5, ITM2B, ITM2C, JAG1, JAK1, JMJD1C, JTB, JUN, JUNB, JUND, KANK2, KCNE4, KCNMB1, KDELR1, KDM6B, KHDRBS1, KIAA0040, KIF5B, KLF10, KLF2, KLF4, KLF6, KLF9, KLHL23, KMT2A, KMT2E, KPNB1, KTN1, LAMP1, LAMTOR1, LAMTOR4, LAMTOR5, LAPTM4A, LARP7, LBH, LDHA, LDHB, LEPROT, LGALS1, LGALS3, LIMA1, LIMS1, LITAF, LMCD1, LMNA, LMO4, LMOD1, LPL, LPP, LRP10, LRPAP1, LRRFIP1, LSM14A, LTBP1, LUC7L3, MACF1, MACROH2A1, MAF, MAFB, MAFF, MAFK, MAGED2, MAP1B, MAP1LC3B, MAP3K20, MAP4, MAPRE1, MAPRE2, MAT2A, MBNL1, MBNL2, MCAM, MCL1, MDH1, MDH2, MEF2C, METAP2, MFAP4, MFGE8, MGLL, MGP, MGST3, MICOS10, MICOS13, MIDN, MIER1, MIF, MINDY2, MKNK2, MLF2, MOB2, MORF4L1, MORF4L2, MPHOSPH8, MPRIP, MRFAP1, MRPL20, MRPL33, MRPL51, MRPS21, MRPS6, MSN, MSRB3, MT-ATP6, MT-ATP8, MT-CO1, MT-CO2, MT-CO3, MT-CYB, MT-ND1, MT-ND2, MT-ND3, MT-ND4, MT-ND4L, MT-ND5, MT-ND6, MT1A, MT1E, MT1M, MT1X, MT2A, MTCH1, MTDH, MTHFD2, MTPN, MXI1, MXRA7, MYADM, MYCBP2, MYH11, MYH9, MYL12A, MYL12B, MYL6, MYL9, MYLIP, MYLK, MYO1B, MYO1C, MZT2B, N4BP2L2, NAA38, NACA, NAMPT, NAP1L1, NARS1, NASP, NBEAL1, NCKAP1, NCOA7, NCOR1, NDFIP1, NDN, NDRG2, NDUFA1, NDUFA11, NDUFA12, NDUFA13, NDUFA2, NDUFA3, NDUFA5, NDUFA6, NDUFAB1, NDUFAF3, NDUFB1, NDUFB10, NDUFB11, NDUFB2, NDUFB4, NDUFB7, NDUFB8, NDUFB9, NDUFC1, NDUFC2, NDUFS5, NDUFS6, NDUFS7, NDUFS8, NEDD8, NENF, NET1, NEXN, NFASC, NFE2L1, NFE2L2, NFIA, NFIC, NFIL3, NFKBIA, NFKBIZ, NIBAN1, NME3, NMNAT2, NOL7, NONO, NOP53, NOTCH3, NPM1, NPTN, NR2F2, NR3C1, NR4A1, NR4A2, NR4A3, NRGN, NSA2, NSD3, NSRP1, NUCKS1, NUCLEOLIN, NUDC, NUDT4, NUFIP2, NUPR1, OAT, OAZ1, OAZ2, OCIAD1, ODC1, OGN, OPTN, OSBPL1A, OSBPL8, OST4, P2RY14, P4HB, PA2G4, PABPC1, PABPC4, PACSIN2, PAFAH1B1, PAIP2, PAK2, PALLD, PAPOLA, PARK7, PARM1, PAWR, PBXIP1, PCBP1, PCBP2, PCF11, PCM1, PCMTD1, PCNP, PCP4, PCSK7, PDAP1, PDCD5, PDE5A, PDGFA, PDGFRB, PDIA3, PDIA6, PDK4, PDLIM1, PDLIM3, PDLIM5, PDLIM7, PEBP1, PFDN2, PFDN5, PFN1, PGAM1, PGF, PGK1, PGRMC1, PHACTR2, PHC2, PHIP, PHLDA1, PHLDA2, PHLDB2, PHPT1, PIK3R1, PITPNB, PITX1, PITX2, PJA2, PKIG, PKM, PLAC9, PLCB4, PLCE1, PLCG2, PLEKHA3, PLEKHO1, PLK2, PLN, PLS3, PMEPA1, PMP22, PNISR, PNN, PNRC1, PNRC2, POLR2A, POLR2K, POLR2L, POMP, PPA1, PPDPF, PPIA, PPIB, PPIG, PPIL4, PPP1CB, PPP1R10, PPP1R12A, PPP1R12B, PPP1R12C, PPP1R14A, PPP1R15A, PPP2CB, PRDX1, PRDX2, PRDX5, PRDX6, PRELP, PRKAR1A, PRKAR2B, PRKDC, PRKG1, PRMT1, PRP4K, PRPF38B, PRPF40A, PRRC2C, PRRX1, PSAP, PSIP1, PSMA1, PSMA3, PSMA4, PSMA7, PSMB1, PSMB3, PSMB4, PSMB5, PSMB6, PSMC1, PSMC3, PSMC5, PSMC6, PSMD12, PSMD4, PSMD7, PSMD8, PSME1, PTEN, PTGDS, PTGES3, PTK2, PTMA, PTMS, PTP4A1, PTP4A2, PTP4A3, PURA, PYURF, QKI, RAB11B, RAB13, RAB14, RAB1A, RAB21, RAB2A, RAB31, RAB34, RAB5C, RAB7A, RABAC1, RABGAP1, RAC1, RACK1, RAD21, RAD23A, RALBP1, RAN, RAP1A, RAP1B, RARRES2, RASD1, RASL11A, RB1CC1, RBBP6, RBBP7, RBM25, RBM3, RBM39, RBM8A, RBMS1, RBMS3, RBMX, RBPJ, RBPMS, RBX1, RCAN1, RCAN2, RDX, REEP5, RERGL, REV3L, RGCC, RGS16, RGS5, RHEB, RHOA, RHOB, RHOBTB3, RHOC, RHOQ, RNASEH2C, RND3, RNF7, RNH1, RO60, ROCK1, ROCK2, ROMO1, RPL10, RPL10A, RPL11, RPL12, RPL13, RPL13A, RPL14, RPL15, RPL17, RPL18, RPL18A, RPL19, RPL21, RPL22, RPL23, RPL23A, RPL24, RPL26, RPL27, RPL27A, RPL28, RPL29, RPL3, RPL30, RPL31, RPL32, RPL34, RPL35, RPL35A, RPL36, RPL36A, RPL36AL, RPL37, RPL37A, RPL38, RPL39, RPL4, RPL41, RPL5, RPL6, RPL7, RPL7A, RPL8, RPL9, RPLP0, RPLP1, RPLP2, RPS10, RPS11, RPS12, RPS13, RPS14, RPS15, RPS15A, RPS16, RPS17, RPS18, RPS19, RPS19BP1, RPS2, RPS20, RPS21, RPS23, RPS24, RPS25, RPS26, RPS27, RPS27A, RPS27L, RPS28, RPS29, RPS3, RPS3A, RPS4X, RPS4Y1, RPS5, RPS6, RPS7, RPS8, RPS9, RPSA, RRAD, RRAS, RRBP1, RSF1, RSL1D1, RSL24D1, RSRC2, RSRP1, RTF1, RTL8C, RTN4, RTRAF, RWDD1, S100A11, S100A4, S100A6, S1PR3, SAA1, SAP18, SARAF, SAT1, SAV1, SBDS, SCAF11, SDC2, SDC4, SDCBP, SDHD, SEC11A, SEC31A, SEC61B, SEC61G, SEC62, SEC63, SELENOK, SELENOM, SELENOP, SELENOS, SELENOW, SEM1, SENP6, SEPTIN7, SERBP1, SERF2, SERINC1, SERINC3, SERP1, SERPINB6, SERPING1, SERPINH1, SERTAD1, SET, SETBP1, SF1, SF3B1, SF3B2, SF3B6, SFPQ, SH3BGRL, SH3BGRL3, SIVA1, SKP1, SLC25A25, SLC25A3, SLC25A4, SLC25A5, SLC25A6, SLC2A3, SLC38A2, SLC3A2, SLC5A3, SLIRP, SLIT3, SLK, SLMAP, SLTM, SMARCA5, SMDT1, SMIM10, SMIM26, SMTN, SNCG, SNRNP70, SNRPB, SNRPB2, SNRPD2, SNRPD3, SNRPF, SNRPG, SNRPN, SNU13, SNX3, SOCS3, SOD1, SOD2, SOD3, SON, SORBS1, SORBS2, SORBS3, SORT1, SOX4, SPAG9, SPARC, SPARCL1, SPART, SPCS1, SPCS2, SPEN, SPRY1, SPTBN1, SQSTM1, SRGN, SRP14, SRP9, SRRM1, SRRM2, SRSF10, SRSF11, SRSF2, SRSF3, SRSF4, SRSF5, SRSF7, SRSF9, SSB, SSBP1, SSBP2, SSBP3, SSR2, SSR3, SSR4, SSTR2, ST13, STAT3, STAU1, STEAP4, STOM, STRAP, STUB1, SUB1, SUGT1, SUMO1, SUMO2, SVIL, SYF2, SYNCRIP, SYNE2, SYNM, SYNPO2, SYPL1, SYTL2, TACC1, TAF1D, TAF7, TAGLN, TAGLN2, TAX1BP1, TBC1D1, TBCA, TBX2, TCEA1, TCEAL1, TCEAL3, TCEAL4, TCEAL9, TCF25, TCF4, TCP1, TENT5A, TERF2IP, TGFB1I1, TGM2, TGOLN2, THBS1, THOC2, THRAP3, TIMP1, TIMP2, TIMP3, TINAGL1, TIPARP, TJP1, TLE4, TLE5, TLN1, TM4SF1, TM9SF3, TMA7, TMBIM4, TMBIM6, TMCO1, TMED10, TMED2, TMED4, TMEM14C, TMEM165, TMEM230, TMEM258, TMEM38B, TMEM47, TMEM50A, TMEM59, TMF1, TMOD3, TMSB10, TMSB4X, TMTC1, TNFRSF12A, TNRC6B, TNS1, TNS2, TOB1, TOB2, TOMM20, TOMM7, TOP1, TPI1, TPM1, TPM2, TPM4, TPR, TPT1, TRA2A, TRA2B, TRIP11, TRIR, TRMT112, TSC22D1, TSC22D3, TSPAN3, TSPO, TSPYL1, TSPYL2, TTC3, TTLL7, TUBA1A, TUBA1B, TUBA1C, TUBB, TUBB2A, TUBB4B, TUBB6, TUFM, TXN, TXNIP, U2SURP, UACA, UBA2, UBA52, UBB, UBC, UBE2B, UBE2D2, UBE2D3, UBE2H, UBE2I, UBE2K, UBE2L3, UBE2M, UBE2N, UBE2S, UBE2V2, UBL5, UBXN1, UBXN4, UFC1, UGP2, UQCR10, UQCR11, UQCRB, UQCRC2, UQCRH, UQCRQ, USP16, USP34, USP53, UTRN, VAMP2, VAPA, VASN, VASP, VCL, VCP, VDAC1, VDAC2, VIM, VMP1, VPS28, VPS29, WAC, WASF2, WDR1, WDR83OS, WFDC1, WNK1, WSB1, WTAP, WTIP, WWTR1, XBP1, XRCC5, XRCC6, XRN2, YBX1, YBX3, YME1L1, YPEL5, YTHDC1, YWHAB, YWHAE, YWHAG, YWHAH, YWHAQ, YWHAZ, YY1, ZBTB16, ZBTB20, ZBTB38, ZBTB7A, ZC3H13, ZC3H15, ZC3HAV1, ZEB1, ZEB2, ZFAND5, ZFHX3, ZFP36, ZFP36L1, ZFP36L2, ZNF207, ZNF331, ZNF503, ZNHIT1, ZRANB2, ZYX

Column: si_table_5_ddac043.xlsx-SMC-ensembl_id
Caption: AMD (n = 9) and control (n = 10) donors across each cell population (**Supplementary Material, Table S5**)  Click here for additional data file
Genes (1418): A2M, ACADVL, ACSL3, ACTA2, ACTB, ACTG1, ACTG2, ACTN1, ACTN4, ACTR2, ACTR3, ADAMTS1, ADAMTS4, ADCY3, ADD1, ADH5, ADIRF, AEBP1, AFF4, AGT, AHCYL1, AHI1, AHNAK, AHSA1, AK3, AKAP12, AKAP13, AKAP9, ALDH2, ALKAL2, AMD1, ANAPC11, ANAPC16, ANGPTL4, ANKRD11, ANKRD12, ANP32B, ANP32E, ANXA1, ANXA2, ANXA5, ANXA6, ANXA7, AOC3, AP2M1, APLP2, APOE, APOLD1, APP, ARF1, ARF4, ARGLU1, ARHGAP10, ARHGAP42, ARHGAP5, ARHGDIA, ARHGDIB, ARHGEF12, ARHGEF17, ARID4B, ARID5A, ARID5B, ARIH1, ARL2, ARL3, ARL6IP1, ARL6IP4, ARL6IP5, ARLN, ARMCX3, ARPC1A, ARPC2, ARPC3, ARPC5, ARPP19, ASAH1, ASH1L, ATF3, ATF4, ATN1, ATP1A1, ATP1A2, ATP1B1, ATP1B3, ATP2A2, ATP2B4, ATP5F1A, ATP5F1B, ATP5F1C, ATP5F1D, ATP5F1E, ATP5IF1, ATP5MC1, ATP5MC2, ATP5MC3, ATP5ME, ATP5MF, ATP5MG, ATP5MJ, ATP5MK, ATP5PB, ATP5PD, ATP5PF, ATP5PO, ATP6AP2, ATP6V0B, ATP6V0E1, ATP6V1E1, ATP6V1F, ATP6V1G1, ATRAID, ATRX, AURKAIP1, AXL, B2M, BAG1, BAG3, BAMBI, BANF1, BBX, BCAM, BCAS2, BCL3, BCLAF1, BDP1, BEX3, BEX4, BGN, BHLHE40, BLOC1S1, BOD1L1, BPTF, BRD2, BRD4, BRI3, BRK1, BSG, BTF3, BTG1, BTG2, BTG3, BUD31, BZW1, C11orf58, C11orf96, C12orf57, C19orf53, C1QTNF1, C1R, C1orf54, C2CD2, C5orf24, CALCOCO2, CALD1, CALM1, CALM2, CALM3, CALR, CALU, CAMK2N1, CAMLG, CAMTA1, CANX, CAP1, CAPNS1, CAPZA2, CAPZB, CASQ2, CAST, CAV1, CAV2, CAVIN1, CAVIN3, CBX3, CBX5, CBX6, CCDC102B, CCDC107, CCDC85B, CCL19, CCL2, CCN1, CCN2, CCND1, CCND2, CCNI, CCNL1, CCT3, CCT4, CCT6A, CCT7, CCT8, CD151, CD164, CD46, CD59, CD63, CD81, CD9, CD99, CDC37, CDC42, CDC42EP4, CDC50A, CDH6, CDKN1A, CDKN1B, CDKN1C, CDV3, CEBPB, CEBPD, CEBPZ, CFAP36, CFAP97, CFDP1, CFL1, CFL2, CFLAR, CHCHD10, CHCHD2, CHD1, CHD4, CHD9, CHMP1B, CHMP2A, CHMP3, CHMP4B, CHMP5, CHORDC1, CHSY1, CHURC1, CIAO2B, CIRBP, CITED2, CKB, CLIC1, CLIC4, CLIP1, CLK1, CLTA, CLTB, CLTC, CLU, CNBP, CNN1, CNN3, COBLL1, COL14A1, COL18A1, COL1A2, COL4A1, COL4A2, COL6A1, COL6A2, COL8A1, COMMD6, COMT, COPE, COPS6, COPS9, COQ10B, COX14, COX17, COX20, COX4I1, COX4I2, COX5B, COX6A1, COX6B1, COX6C, COX7A1, COX7A2, COX7A2L, COX7B, COX7C, COX8A, COXFA4, COXFA4L2, CPE, CPEB4, CPM, CRABP1, CREBRF, CREM, CRIM1, CRIP1, CRIP2, CRISPLD2, CRTAP, CRYAB, CSDE1, CSNK1A1, CSNK2B, CSRNP1, CSRP1, CSRP2, CST3, CSTB, CTNNA1, CTNNB1, CTSB, CTSD, CTSL, CUTA, CUX1, CX3CL1, CYB5R3, CYC1, CYCS, CYSTM1, DACT3, DAD1, DAZAP2, DBI, DCTN2, DCTN3, DDAH2, DDIT3, DDIT4, DDR2, DDT, DDX17, DDX18, DDX21, DDX24, DDX3X, DDX46, DDX5, DDX6, DEGS1, DEK, DEPP1, DES, DHX36, DLC1, DMD, DNAJA1, DNAJB1, DNAJB4, DNAJB6, DNAJB9, DNAJC3, DNAJC8, DRAP1, DST, DSTN, DUSP1, DUT, DYNC1H1, DYNC1I2, DYNC1LI2, DYNLL1, DYNLRB1, DYNLT1, DYNLT3, EBF1, ECH1, ECRG4, EDF1, EDNRA, EEA1, EEF1A1, EEF1B2, EEF1D, EEF2, EFHD1, EGR1, EGR3, EHD2, EID1, EIF1, EIF1AX, EIF1B, EIF2S2, EIF3A, EIF3D, EIF3E, EIF3F, EIF3G, EIF3H, EIF3I, EIF3J, EIF3K, EIF3L, EIF3M, EIF4A2, EIF4A3, EIF4B, EIF4G2, EIF4H, EIF5, EIF5A, EIF5B, ELL2, ELOB, ELOC, EMD, EMP1, EMP2, ENO1, ENSA, ENY2, EPAS1, EPB41L2, EPC1, EPS8, ERH, ERRFI1, ESAM, ESD, ETF1, ETFB, ETS1, ETS2, FADS3, FAM107B, FAM133B, FAM13C, FAM204A, FAM53C, FAU, FBLIM1, FBXO32, FERMT2, FGFR1, FHL1, FILIP1, FILIP1L, FIS1, FKBP2, FKBP4, FKBP5, FKBP8, FLNA, FN1, FOS, FOSB, FOSL2, FOXC1, FOXP1, FRMD3, FRZB, FSTL1, FTH1, FTL, FUNDC2, FUS, FXR1, GABARAPL1, GABARAPL2, GADD45A, GADD45B, GADD45GIP1, GAPDH, GBP2, GCC2, GEM, GGNBP2, GGT5, GHITM, GINM1, GJA4, GLO1, GLRX, GLRX5, GLS, GLUL, GMDS, GNAI2, GNAS, GNB1, GNB2, GNG11, GNG5, GOLGA4, GOLGB1, GPBP1, GPRC5C, GPX3, GPX4, GSN, GSTM3, GSTO1, GSTP1, GTF2A2, GTF2B, GTF2I, GUCY1A1, GUCY1B1, GUK1, H1-10, H2AJ, H2AX, H2AZ1, H2AZ2, H3-3A, H3-3B, H4C3, HADHA, HADHB, HBB, HCFC1R1, HDLBP, HERPUD1, HES1, HES4, HEXIM1, HEY2, HIF1A, HIGD1A, HINT1, HIP1, HIPK1, HIPK2, HIPK3, HLA-A, HLA-B, HLA-C, HLA-E, HMGB1, HMGB2, HMGN2, HMGN3, HNRNPA0, HNRNPA1, HNRNPA2B1, HNRNPA3, HNRNPAB, HNRNPC, HNRNPD, HNRNPDL, HNRNPF, HNRNPH1, HNRNPH3, HNRNPK, HNRNPM, HNRNPR, HNRNPU, HOOK3, HP1BP3, HSP90AA1, HSP90AB1, HSP90B1, HSPA1A, HSPA1B, HSPA2, HSPA5, HSPA6, HSPA8, HSPA9, HSPB1, HSPB6, HSPB8, HSPD1, HSPE1, HSPH1, ID1, ID2, ID3, ID4, IDS, IER2, IER3, IER5, IER5L, IFI16, IFI6, IFITM1, IFITM2, IFITM3, IFRD1, IGFBP2, IGFBP4, IGFBP5, IGFBP6, IGFBP7, IK, IL33R, IL6ST, ILF3, ILK, INHBA, INTS6, IQGAP1, IRAG1, IRF1, IRF2BP2, ISCU, ISG15, ISYNA1, ITGA1, ITGA7, ITGA8, ITGB1, ITGB5, ITM2B, ITM2C, JAG1, JAK1, JMJD1C, JTB, JUN, JUNB, JUND, KANK2, KCNE4, KCNMB1, KDELR1, KDM6B, KHDRBS1, KIAA0040, KIF5B, KLF10, KLF2, KLF4, KLF6, KLF9, KMT2A, KMT2E, KPNB1, KTN1, LAMP1, LAMTOR1, LAMTOR4, LAMTOR5, LAPTM4A, LARP7, LBH, LDHA, LDHB, LEPROT, LGALS1, LGALS3, LIMA1, LIMS1, LITAF, LMCD1, LMNA, LMO4, LMOD1, LPL, LPP, LRP10, LRPAP1, LRRFIP1, LSM14A, LTBP1, LUC7L3, MACF1, MACROH2A1, MAF, MAFB, MAFF, MAFK, MAGED2, MAP1B, MAP1LC3B, MAP3K20, MAP4, MAPRE1, MAPRE2, MAT2A, MBNL1, MBNL2, MCAM, MCL1, MDH1, MDH2, MEF2C, METAP2, MFAP4, MFGE8, MGLL, MGP, MGST3, MICOS10, MICOS13, MIDN, MIER1, MIF, MINDY2, MKNK2, MLF2, MOB2, MORF4L1, MORF4L2, MPHOSPH8, MPRIP, MRFAP1, MRPL20, MRPL33, MRPL51, MRPS21, MRPS6, MSN, MSRB3, MT1A, MT1E, MT1M, MT1X, MT2A, MTCH1, MTDH, MTHFD2, MTPN, MXI1, MXRA7, MYADM, MYCBP2, MYH11, MYH9, MYL12A, MYL12B, MYL6, MYL9, MYLIP, MYLK, MYO1B, MYO1C, MZT2B, N4BP2L2, NAA38, NACA, NAMPT, NAP1L1, NARS1, NASP, NBEAL1, NCKAP1, NCOA7, NCOR1, NDFIP1, NDN, NDRG2, NDUFA1, NDUFA11, NDUFA12, NDUFA13, NDUFA2, NDUFA3, NDUFA5, NDUFA6, NDUFAB1, NDUFAF3, NDUFB1, NDUFB10, NDUFB11, NDUFB2, NDUFB4, NDUFB7, NDUFB8, NDUFB9, NDUFC1, NDUFC2, NDUFS5, NDUFS6, NDUFS7, NDUFS8, NEDD8, NENF, NET1, NEXN, NFASC, NFE2L1, NFE2L2, NFIA, NFIC, NFIL3, NFKBIA, NFKBIZ, NIBAN1, NME3, NMNAT2, NOL7, NONO, NOP53, NOTCH3, NPM1, NPTN, NR2F2, NR3C1, NR4A1, NR4A2, NR4A3, NRGN, NSA2, NSD3, NSRP1, NUCKS1, NUCLEOLIN, NUDC, NUDT4, NUFIP2, NUPR1, OAT, OAZ1, OAZ2, OCIAD1, ODC1, OGN, OPTN, OSBPL1A, OSBPL8, OST4, P2RY14, P4HB, PA2G4, PABPC1, PABPC4, PACSIN2, PAFAH1B1, PAIP2, PAK2, PALLD, PAPOLA, PARK7, PARM1, PAWR, PBXIP1, PCBP1, PCBP2, PCF11, PCM1, PCMTD1, PCNP, PCP4, PCSK7, PDAP1, PDCD5, PDE5A, PDGFA, PDGFRB, PDIA3, PDIA6, PDK4, PDLIM1, PDLIM3, PDLIM5, PDLIM7, PEBP1, PFDN2, PFDN5, PFN1, PGAM1, PGF, PGK1, PGRMC1, PHACTR2, PHC2, PHIP, PHLDA1, PHLDA2, PHLDB2, PHPT1, PIK3R1, PITPNB, PITX1, PITX2, PJA2, PKIG, PKM, PLAC9, PLCB4, PLCE1, PLCG2, PLEKHA3, PLEKHO1, PLK2, PLN, PLS3, PMEPA1, PMP22, PNISR, PNN, PNRC1, PNRC2, POLR2A, POLR2K, POLR2L, POMP, PPA1, PPDPF, PPIA, PPIB, PPIG, PPIL4, PPP1CB, PPP1R10, PPP1R12A, PPP1R12B, PPP1R12C, PPP1R14A, PPP1R15A, PPP2CB, PRDX1, PRDX2, PRDX5, PRDX6, PRELP, PRKAR1A, PRKAR2B, PRKDC, PRKG1, PRMT1, PRP4K, PRPF38B, PRPF40A, PRRC2C, PRRX1, PSAP, PSIP1, PSMA1, PSMA3, PSMA4, PSMA7, PSMB1, PSMB3, PSMB4, PSMB5, PSMB6, PSMC1, PSMC3, PSMC5, PSMC6, PSMD12, PSMD4, PSMD7, PSMD8, PSME1, PTEN, PTGDS, PTGES3, PTK2, PTMA, PTMS, PTP4A1, PTP4A2, PTP4A3, PURA, PYURF, QKI, RAB11B, RAB13, RAB14, RAB1A, RAB21, RAB2A, RAB31, RAB34, RAB5C, RAB7A, RABAC1, RABGAP1, RAC1, RACK1, RAD21, RAD23A, RALBP1, RAN, RAP1A, RAP1B, RARRES2, RASD1, RASL11A, RB1CC1, RBBP6, RBBP7, RBM25, RBM3, RBM39, RBM8A, RBMS1, RBMS3, RBMX, RBPJ, RBPMS, RBX1, RCAN1, RCAN2, RDX, REEP5, RERGL, REV3L, RGCC, RGS16, RGS5, RHEB, RHOA, RHOB, RHOBTB3, RHOC, RHOQ, RNASEH2C, RND3, RNF7, RNH1, RO60, ROCK1, ROCK2, ROMO1, RPL10, RPL10A, RPL11, RPL12, RPL13, RPL13A, RPL14, RPL15, RPL17, RPL18, RPL18A, RPL19, RPL21, RPL22, RPL23, RPL23A, RPL24, RPL26, RPL27, RPL27A, RPL28, RPL29, RPL3, RPL30, RPL31, RPL32, RPL34, RPL35, RPL35A, RPL36, RPL36A, RPL36AL, RPL37, RPL37A, RPL38, RPL39, RPL4, RPL41, RPL5, RPL6, RPL7, RPL7A, RPL8, RPL9, RPLP0, RPLP1, RPLP2, RPS10, RPS11, RPS12, RPS13, RPS14, RPS15, RPS15A, RPS16, RPS17, RPS18, RPS19, RPS19BP1, RPS2, RPS20, RPS21, RPS23, RPS24, RPS25, RPS26, RPS27, RPS27A, RPS27L, RPS28, RPS29, RPS3, RPS3A, RPS4X, RPS4Y1, RPS5, RPS6, RPS7, RPS8, RPS9, RPSA, RRAD, RRAS, RRBP1, RSF1, RSL1D1, RSL24D1, RSRC2, RSRP1, RTF1, RTL8C, RTN4, RTRAF, RWDD1, S100A11, S100A4, S100A6, S1PR3, SAA1, SAP18, SARAF, SARS1, SAT1, SAV1, SBDS, SCAF11, SDC2, SDC4, SDCBP, SDHD, SEC11A, SEC31A, SEC61B, SEC61G, SEC62, SEC63, SELENOK, SELENOM, SELENOP, SELENOS, SELENOW, SEM1, SENP6, SEPTIN2, SEPTIN7, SERBP1, SERF2, SERINC1, SERINC3, SERP1, SERPINB6, SERPING1, SERPINH1, SERTAD1, SET, SETBP1, SF1, SF3B1, SF3B2, SF3B6, SFPQ, SH3BGRL, SH3BGRL3, SIVA1, SKP1, SLC25A25, SLC25A3, SLC25A4, SLC25A5, SLC25A6, SLC2A3, SLC38A2, SLC3A2, SLC5A3, SLIRP, SLIT3, SLK, SLMAP, SLTM, SMARCA5, SMDT1, SMIM10, SMIM26, SMTN, SNCG, SNRNP70, SNRPB, SNRPB2, SNRPD2, SNRPD3, SNRPF, SNRPG, SNRPN, SNU13, SNX3, SOCS3, SOD1, SOD3, SON, SORBS1, SORBS2, SORBS3, SORT1, SOX4, SPAG9, SPARC, SPARCL1, SPART, SPCS1, SPCS2, SPEN, SPRY1, SPTBN1, SQSTM1, SRGN, SRP14, SRP9, SRRM1, SRRM2, SRSF10, SRSF11, SRSF2, SRSF3, SRSF4, SRSF5, SRSF7, SRSF9, SSB, SSBP1, SSBP2, SSBP3, SSR2, SSR3, SSR4, SSTR2, ST13, STAT3, STAU1, STEAP4, STOM, STRAP, STUB1, SUB1, SUGT1, SUMO1, SUMO2, SVIL, SYF2, SYNCRIP, SYNE2, SYNM, SYNPO2, SYPL1, SYTL2, TACC1, TAF1D, TAF7, TAGLN, TAGLN2, TAX1BP1, TBC1D1, TBCA, TBX2, TCEA1, TCEAL1, TCEAL3, TCEAL4, TCEAL9, TCF25, TCF4, TCP1, TENT5A, TERF2IP, TGFB1I1, TGM2, TGOLN2, THBS1, THOC2, THRAP3, TIMP1, TIMP2, TIMP3, TINAGL1, TIPARP, TJP1, TLE4, TLE5, TLN1, TM4SF1, TM9SF3, TMA7, TMBIM4, TMBIM6, TMCO1, TMED10, TMED2, TMED4, TMEM14C, TMEM165, TMEM230, TMEM258, TMEM38B, TMEM47, TMEM50A, TMEM59, TMF1, TMOD3, TMSB10, TMSB4X, TMTC1, TNFRSF12A, TNRC6B, TNS1, TNS2, TOB1, TOB2, TOMM20, TOMM7, TOP1, TPI1, TPM1, TPM2, TPM4, TPR, TPT1, TRA2A, TRA2B, TRIP11, TRIR, TRMT112, TSC22D1, TSC22D3, TSPAN3, TSPO, TSPYL1, TSPYL2, TTC3, TTLL7, TUBA1A, TUBA1B, TUBA1C, TUBB, TUBB2A, TUBB4B, TUBB6, TUFM, TXN, TXNIP, U2SURP, UACA, UBA2, UBA52, UBB, UBC, UBE2B, UBE2D2, UBE2D3, UBE2H, UBE2I, UBE2K, UBE2L3, UBE2M, UBE2N, UBE2S, UBE2V2, UBL5, UBXN1, UBXN4, UFC1, UGP2, UQCR10, UQCR11, UQCRB, UQCRC2, UQCRH, UQCRQ, USP16, USP34, USP53, UTRN, VAMP2, VAPA, VASN, VASP, VCL, VCP, VDAC1, VDAC2, VIM, VMP1, VPS28, VPS29, WAC, WASF2, WDR1, WDR83OS, WFDC1, WNK1, WSB1, WTAP, WTIP, WWTR1, XBP1, XRCC5, XRCC6, XRN2, YBX1, YBX3, YME1L1, YPEL5, YTHDC1, YWHAB, YWHAE, YWHAG, YWHAH, YWHAQ, YWHAZ, YY1, ZBTB16, ZBTB20, ZBTB38, ZBTB7A, ZC3H13, ZC3H15, ZC3HAV1, ZEB1, ZEB2, ZFAND5, ZFHX3, ZFP36, ZFP36L1, ZFP36L2, ZNF207, ZNF331, ZNF503, ZNHIT1, ZRANB2, ZYX
